Paper: PMC10793435
Gene lists read by software from the paper's tables and supplementary files (Rummagene). Names were converted to human gene symbols, whatever the organism studied; row order is not kept.

Column: nihpp-2023.12.28.573505v2.nxml-Table_4-Gene
Genes (10): CTSH, CTSS, GBP1, GLIPR1, HLA-A, HLA-E, HLA-F, LCP2, PTPN6, SRGN

Column: nihpp-2023.12.28.573505v2.nxml-Table_4-Gene_1
Genes (10): CASP1, CCL5, CD44, HLA-B, HLA-C, ICAM1, IFI30, PSMB8, TAP1, TNFAIP8
